Source: Rummagene, which extracts columns of genes from supplementary tables. Genes are given as human symbols even where the study used another organism, and not in the table's order.

Genes (16): CHMP1B CHMP2A CHMP3 CHMP4A CHMP4B CHMP4C CHMP5 LRSAM1 PDCD6IP TSG101 VPS25 VPS28 VPS37D VPS4A VPS4B VTA1
Column: mmc3.xlsx-Virus_budding_PRM-Unnamed_0
Caption: and 3,854 proteins were identified from urine using similar methodology (Figures 1C and 1D; **Table S2**)  Table S2. The protein matrix for 90 serum and urine samples and the metabolite matrix for 75 serum and 106 urine samples, related to Figure 1The protein matrix for 13 urine samples (13 patients) or 30 urine samples (4 patients) with COVID-19 for testing model, related to Figure 2, and the virus budding-related protein matrix for 69 urine samples, related to Figure 4

Paper: PMC8712267
